Paper: PMC8959865
Source: Rummagene, which extracts columns of genes from supplementary tables. Genes are given as human symbols even where the study used another organism, and not in the table's order.

Column: fmed-09-844228.nxml--Unnamed_3
Caption: the MR analyses. The characteristics of SNPs for plasma Vitamin C are shown in **Table 1**  Characteristics of SNPs for plasma Vitamin C from the GWAS meta-analysisBCAS3SNRPFKIF20ARER1MATR3RGS14GSTA11PAKT1FADS1
Genes (8): RGS14, FADS1, BCAS3, AKT1, SNRPF, RER1, MATR3, KIF20A
